Paper: PMC8322954
Source: Rummagene, which extracts columns of genes from supplementary tables. Genes are given as human symbols even where the study used another organism, and not in the table's order.

Column: fcell-09-661105.nxml--Target
Caption: PRKCB, IRF1, CYLD, and TGFB1 were identified as the targets of the DE miRNAs (**Table 3**)  miRNA-targeted tumor suppressor genes and oncogenesBCL2WWTR1NOTCH1SOX4CTNNB1MST1RPRKCBEZH1KLF6IRF1TGFB1TUSC2CYLDTCF4BTG2PHC3
Genes (16): BCL2 BTG2 CTNNB1 CYLD EZH1 IRF1 KLF6 MST1R NOTCH1 PHC3 PRKCB SOX4 TCF4 TGFB1 TUSC2 WWTR1

Column: Table_1.XLSX-STable_1-Unnamed_1
Caption: (see section “Materials and Methods”). Through co-expression analysis, we finally got 152 likely MTIs (**Supplementary Table 1**)  Target genes of the prognostic miRNAs  Click here for additional data file
Genes (151): AGMAT AKAP11 AKT3 AMER1 ANKRD13C ARAP2 ARHGEF18 AVPR2 B3GALNT1 BCAR3 BCL2 BKGD BMAL2 BTG2 BTN3A3 C1QBP CCNF CCSER2 CD276 CD28 CD47 CDC14A CENPF CKAP2 CNN3 CNOT4 CNOT6L COL10A1 COL15A1 COL4A1 COL4A2 COL6A2 COL7A1 CRTC3 CTC1 CTNNB1 CXorf38 CYLD DNMT3A DPY19L1 DSC2 DUSP2 EFNB2 ELK4 EMP1 ENAH ENTPD4 EXO1 EZH1 FAH FKBP1A FMNL3 FSCN1 FSTL3 GNB5 GPR183 GPRIN3 HDGF HLA-F HMBOX1 HPS1 IFIT1 IFNAR2 IFRD1 INPP5F IRAK4 IRF1 JAG1 JAK1 KAT2B KLF6 LAMC1 LONRF2 LOX LRP6 MECP2 MED18 METTL2B MIB1 MST1R MYO1F N4BP2L2 NAALADL1 NOLC1 NOTCH1 NPAT NR3C1 NUBP1 ORMDL3 PBXIP1 PDE3B PDHB PHC3 PNMA3 POLM PRKCA PRKCB PRUNE2 PURA PXK RAB8B RABEP1 RAP2C RBM20 RCN2 RESF1 RORA SCLY SCN2A SEC61A2 SEMA7A SERPINE1 SERPINH1 SGTB SH3PXD2A SHOC2 SIPA1L3 SLC35G2 SOCS1 SORCS1 SOX4 SPRED1 STK17B TARBP1 TCF4 TGFB1 TGFB2 TGIF2 TIPRL TNFRSF10B TNKS2 TNRC18 TRAK1 TUBD1 TUSC2 TUSC3 TXK UBR1 USP44 UXS1 VEGFA VTI1A WWC2 WWTR1 ZBTB39 ZBTB6 ZNF135 ZNF143 ZNF681 ZNF706 ZNF800
